Source: Rummagene, which extracts columns of genes from supplementary tables. Genes are given as human symbols even where the study used another organism, and not in the table's order.

Genes (22): EIF4B LAMTOR4 RPS6 RPS6KB1 YWHAB LAMTOR3 LAMTOR2 MTOR EIF4G1 LAMTOR5 RRAGA RRAGD LAMTOR1 EIF4E EIF4EBP1 AKT1S1 RRAGB SLC38A9 MLST8 RHEB RPTOR EEF2K
Column: jciinsight-10-187531-s071.xlsx-Sheet1-Table_S6_Gene_sets_used_in_single-cell_RNA-seq_analysis_of_endothelial_cells; jciinsight-10-187531-s071.xlsx-Sheet1-Unnamed_1

Genes (121): DENND6A CHML RAB3IP TRAPPC1 CHM DENND4C OPTN GGA2 TRAPPC3 TRAPPC12 TBC1D24 TRAPPC9 TBC1D10B RAB31 RABEP1 DENND1A RAB32 RAB8A DENND2C RAB1A RIN1 TBC1D16 TRAPPC4 RAB9A DENND1B SBF1 RAB4A SBF2 RAB27A RAB1B ARF6 MON1B TRAPPC5 TBC1D3 TBC1D20 RAB5C GDI1 RAB7B CCZ1B RAB33A DENND3 RAB3IL1 RAB13 RAB38 RGP1 TRAPPC6B RAB11A SYTL1 RAB7A TRAPPC11 ANKRD27 TSC1 RAB3GAP2 TBC1D13 TRAPPC8 DENND5B MAP1LC3B RIN2 MADD HPS1 RIN3 TRAPPC10 RAB35 GDI2 RAB8B TRAPPC2L RAB21 RAB39A DENND5A DENND1C DENND6B RAB14 ALS2 RAB27B RINL RAB6B MON1A GGA1 RIC1 ULK1 TRAPPC6A RAB5A TBC1D2 AKT3 GGA3 TBC1D17 ALS2CL TSC2 RABGAP1 RAB39B AKT2 DENND4A RAB12 AKT1 TRAPPC2 GAPVD1 RAB5B TRAPPC13 TBC1D10C CCZ1 GABARAP RAB3A RAB33B DENND2A TBC1D25 RABGEF1 TBC1D15 RAB3GAP1 RAB18 RAB6A HPS4 DENND4B RAB10 DENND2D DENND2B GABARAPL2 YWHAE TBC1D14 RAB11B TBC1D10A TBC1D7
Column: jciinsight-10-187531-s071.xlsx-Sheet1-Unnamed_2

Genes (120): TSC1 RAB3GAP1 TRAPPC6B RAB3A RAB5B GGA1 AKT2 GDI2 HPS4 OPTN MAP1LC3B YWHAE GGA3 TBC1D16 RAB9A TRAPPC13 RAB7A DENND2D DENND6A TRAPPC2 SYTL1 RINL TRAPPC6A TBC1D10C TSC2 TBC1D25 ALS2 AKT1 RAB7B SBF2 GABARAP RAB35 RAB5A RAB33B ALS2CL TBC1D15 RABEP1 RAB39A RAB3IL1 DENND3 TBC1D17 RAB33A CCZ1B RAB1A RAB3GAP2 TBC1D20 DENND4C GAPVD1 RAB18 DENND5A ANKRD27 RGP1 TBC1D24 RAB31 DENND2A RIC1 CCZ1 TRAPPC9 RIN3 RAB11A TRAPPC5 ULK1 SBF1 RAB6A TRAPPC2L RAB27B TBC1D10B RAB10 MON1A TRAPPC10 RAB8A TBC1D3 DENND4A TBC1D10A DENND1C DENND2C TBC1D2 RAB5C RAB13 RIN2 RAB32 RAB14 RAB38 RAB4A GDI1 TRAPPC8 DENND1A AKT3 RAB11B DENND1B RAB12 MON1B CHML RAB27A DENND6B TRAPPC11 RAB8B TRAPPC12 RABGEF1 RAB39B CHM RIN1 HPS1 DENND5B GABARAPL2 RAB1B TBC1D14 GGA2 DENND4B MADD TRAPPC3 DENND2B TBC1D13 TRAPPC4 RABGAP1 RAB3IP ARF6 RAB6B TRAPPC1 RAB21
Column: jciinsight-10-187531-s071.xlsx-Sheet1-Unnamed_3

Paper: PMC12128997
